Source: Rummagene, which extracts columns of genes from supplementary tables. Genes are given as human symbols even where the study used another organism, and not in the table's order.

Genes (10): ATP5PF, F10, F11, F12, F2, F3, F5, F7, F8, F9
Column: polymers-15-00439.nxml--Samples_Code; polymers-15-00439.nxml--Samples
Caption: influence (Td at 10% mass loss decreases with ~5%, comparing to the neat ELALO sample—**Table 5**)  TGA (N2 atmosphere) results3%F1F2F3F4F5F6F7F8F9F10F11F12

Genes (6): F2, F3, F5, F7, F8, F9
Column: polymers-15-00439.nxml--Sample
Caption: influence (Td at 10% mass loss decreases with ~5%, comparing to the neat ELALO sample—**Table 5**)  TGA (N2 atmosphere) results3%F1F2F3F4F5F6F7F8F9F10F11F12

Paper: PMC9864384
